Paper: PMC11080893
Gene lists read by software from the paper's tables and supplementary files (Rummagene). Names were converted to human gene symbols, whatever the organism studied; row order is not kept.

Column: JEX2-2-e77.nxml-TABLE_1-Protein
Genes (17): RAP1B LDHA RAB5C EEF2 CLTC ACTB TSG101 CD9 CD63 PLIN1 CCT2 GNB2 AUP1 MYH9 CD81 ALDOA SLC3A2
